Paper: PMC8579866
Source: Rummagene, which extracts columns of genes from supplementary tables. Genes are given as human symbols even where the study used another organism, and not in the table's order.

Column: Table_2.docx-0-ARL14
Caption: DEGs were identified, which were named as differentially intersected genes (DIGs) (Figure 1D and **Supplementary Table 2**)  Click here for additional data file
Genes (40): TEX9 KCNA3 STXBP6 MMP12 S1PR2 CRHBP CREB3L2 ENPP3 STAG3 SLC25A27 SYTL4 KLHL21 MYEOV SERPINA9 COCH ZBTB32 NLRP11 PTGDR ARID3A MME CYP39A1 DRC10 SPINK2 TNFRSF13B SH3TC1 NLRP4 BATF CCND2 HPDL ENTPD1 CCL22 LTBP1 ATP8A1 SLC30A4 NETO2 MAP2 RAVER2 MAML3 DNER CCDC85A

Column: Table_1.docx-0-ACY3
Caption: The experiment was repeated three times. Primers used for qRT-PCR analysis are listed in **Supplementary Table 1**  Click here for additional data file
Genes (113): AICDA ARID3A IRF4 XK HIP1R FUT8 ZBTB20 CREB3L2 MNDA DEF8 HACD1 VPREB3 NETO2 SLC25A27 ARNT2 DNAJC5B MME TIAM2 CCDC85A SLC38A5 TNFRSF13B LY9 ZBTB32 MMP12 MT1H PLEKHF2 MMP7 SLAMF1 STRBP MAP2 NLRP11 CUX2 DNER COCH BATF ENPP3 NLRP4 SPINK2 MAML3 CCR10 FCER2 SNX22 SH3TC1 IL12A CILP SH2B2 GDPD5 PIM1 CYB5R2 PKN3 ASB13 PLAG1 CCL22 MYEOV CYP39A1 STXBP6 ZYG11A HPDL KCNK12 NLRP2 EHHADH ENTPD1 GBA3 SLC30A4 S100A8 ZNF385C GPR82 CST1 SERPINA9 LTBP1 RHEX STAG3 CD1A FNBP1L RAVER2 LILRA3 BMF MARCKSL1 ZNF608 CPNE5 TUBB6 IL2RA KISS1R PXDNL MT2A BTNL9 PTGDR IRAG2 PDLIM1 MAPK10 SYTL4 KCNA3 SSBP2 CHN2 FGD6 KLHL21 HLF DRC10 ATP8A1 ZNF318 EEF1A2 CCN5 SLC15A2 S1PR2 GNG8 CCND2 MEF2C ARL14 TEX9 CRHBP TMEM119 P2RY8 SFTPB
